Paper: PMC7713175
Source: Rummagene, which extracts columns of genes from supplementary tables. Genes are given as human symbols even where the study used another organism, and not in the table's order.

Column: 41598_2020_Article_78382.nxml--Unnamed_0
Caption: to design the specific primers in the Primer3 website. Primers are shown in Table **2**  Primers used for amplification of mRNA using qPCRAGTFWRVReninIL-18CTGFNGALKIM-1AQP-218S
Genes (6): AGT AQP2 CCN2 HAVCR1 IL18 LCN2
